Source: Rummagene, which extracts columns of genes from supplementary tables. Genes are given as human symbols even where the study used another organism, and not in the table's order.

Genes (49): ASPM, BMAL2, BUB1B, CARD8, CCL3L1, CCL4, CD9, CHEK2, CLEC7A, CXCL10, CXCL11, CXCL9, CXCR2, DERL1, EIF5A, FKBP1A, GBP1, GBP4, GMFG, GNLY, ICAM2, IDO1, KIF23, LPGAT1, LYPD5, MAP3K7, MKI67, MYBL1, MYO1F, NLRP1, NUP50, PAK2, PARPBP, PCLAF, PDCD1, PIK3CD, PLA1A, PLAAT4, PRC1, ROBO4, RTN3, SLITRK2, STX11, TAF9B, TMPRSS4, TOP2A, VCPKMT, WARS1, ZNF367
Column: tpa-108-898.nxml-TABLE_2-Subgroup

Genes (16): CCL4, CCL4L1, CXCL10, CXCL11, CXCL9, FCGR3A, GBP1, GBP4, GBP5, GNLY, IDO1, IRF1, LYPD5, PLA1A, TAP1, WARS1
Column: tpa-108-898-s001.docx-3-Table_S4_Top_30_probesets_correlated_with_dd-cfDNA_cp_mL_within_All_biopsies_N_604_sorted_by_spearman_correlation_coefficient_SCC_FDR1_1

Genes (20): ADAM15, APLN, CCL3, CCL3L1, CCL4, CCL4L1, CXCL10, CXCL11, DYSF, GBP1, GNLY, ICAM2, IDO1, LILRB1, LYPD5, MALL, ROBO4, SEMA3F, STX11, WARS1
Column: tpa-108-898-s001.docx-4-Table_S5_Top_30_probesets_correlated_with_dd-cfDNA_cp_mL_within_AMR_N_171_sorted_by_spearman_correlation_coefficient_SCC_FDR1_1

Genes (27): AKT3, APOL6, CALCRL, CAMSAP2, CD9, CDCA3, CENPN, CTNNB1, CXCR2, DDX17, EFNB2, EXTL2, FASLG, IRF1, KIF23, KRT40, MYO1B, NOCT, NPTN, PDCD1, PLAAT4, RTN3, TAF9B, USP46, VCPKMT, ZNF208, ZNF367
Column: tpa-108-898-s001.docx-5-Table_S6_Top_30_probesets_correlated_with_dd-cfDNA_cp_mL_within_TCMR_N_37_sorted_by_spearman_correlation_coefficient_SCC_FDR1_1

Genes (28): ADAMTSL1, CD74, CFL1, CNTN1, COL21A1, DENND1A, EDNRA, EXTL2, FKBP7, GPAM, HLA-DPB1, ITPR3, LDB2, LEPR, LGI2, LTBP1, MMP26, MRGPRF, MYH11, NUDT16, PEX6, PLA1A, PRKG1, RCAN2, RPS6KA1, UNC5B, YAP1, ZNF367
Column: tpa-108-898-s001.docx-6-Table_S7_Top_30_probesets_correlated_with_dd-cfDNA_cp_mL_within_Mixed_N_34_sorted_by_spearman_correlation_coefficient_SCC_FDR1_1

Genes (26): ABI1, BMAL2, CACNB4, CD47, CHEK2, CNOT8, DENR, DERL1, FKBP1A, GNAI3, LPGAT1, LRRC24, MACROH2A1, MAP3K7, MKI67, NMI, NUP50, PAK2, PARPBP, RAN, RELN, RNFT1, RPH3AL, SMAD3, UBE2I, XYLT2
Column: tpa-108-898-s001.docx-7-Table_S8_Top_30_probesets_correlated_with_dd-cfDNA_cp_mL_within_cAKI_N_50_sorted_by_spearman_correlation_coefficient_SCC_FDR1_1

Genes (26): ANLN, ASPM, ATAD2, BUB1B, CARD8, CDCA5, CDK1, CDKN3, CENPA, CEP55, CLEC7A, DPYD, MBNL1, MKI67, MYBL1, OIP5, PCLAF, PRC1, PTPRE, RUMY1, SLA, SLITRK2, TMPRSS4, TOP2A, TTK, UBASH3B
Column: tpa-108-898-s001.docx-8-Table_S9_Top_30_probesets_correlated_with_dd-cfDNA_cp_mL_within_Normal_N_312_sorted_by_spearman_correlation_coefficient_SCC_FDR1_1

Genes (20): BTN3A1, CARD8, CLEC7A, EIF5A, FLI1, GBP5, GIT2, GMFG, HLA-DOA, HLA-DPA1, HLA-DPB1, HLA-DRB1, LAIR1, LAT2, MPEG1, MYBL1, MYO1F, NLRP1, PIK3CD, PTPRC
Column: tpa-108-898-s001.docx-9-Table_S10_Top_30_probesets_correlated_with_dd-cfDNA_cp_mL_within_NRNI_N_134_sorted_by_spearman_correlation_coefficient_SCC_FDR1_1

Genes (30): APOL3, BCL2A1, BTN3A1, BTN3A3, CCL4, CTSS, CXCL10, CXCL11, CXCL9, FCGR3A, GBP1, GBP2, GBP4, GBP5, GNLY, HCK, HLA-F, ICAM1, IDO1, IRF1, LILRB2, MYBL1, NLRC5, PDCD1LG2, PLA1A, PSMB9, SH2B3, TAP1, TRPV2, WARS1
Column: tpa-108-898-s001.docx-10-Table_S11_Top_30_genes_associated_with_dd-cfDNA_cp_mL_within_AMR_NRNI_N_305_sorted_by_Spearman_correlation_coefficient_SCC

Genes (30): BIN2, BTK, BTN3A1, CARD8, CCL4, CD72, CLEC7A, CRTAM, GBP1, GBP5, GMFG, GPR65, HLA-DPA1, HLA-DPB1, HLA-DRA, ISG20, ITGAL, KLRC1, KLRC3, LAIR1, LAT2, LST1, MPEG1, MYBL1, MYO1F, NLRC5, PIK3CD, PLEKHO1, PRKCB, PTPRC
Column: tpa-108-898-s001.docx-11-Table_S12_Top_30_genes_associated_with_dd-cfDNA_cp_mL_within_TCMR_NRNI_N_171_sorted_by_Spearman_correlation_coefficient_SCC

Genes (30): ABI1, ADPGK, AOAH, AP4B1, ARPC5, ATAD2, BUB1B, CARD8, CASP4, CCL4, CLEC7A, CSF2RB, CYRIB, EGR2, EZH2, FCGR3A, FYB1, GBP2, GMFG, HCK, LAIR1, LAT2, LCP1, LST1, MYBL1, NCF2, NECAP2, PRC1, PTPRE, UBASH3B
Column: tpa-108-898-s001.docx-12-Table_S13_Top_30_genes_associated_with_dd-cfDNA_cp_mL_within_cAKI_NRNI_N_184_sorted_by_Spearman_correlation_coefficient_SCC

Paper: PMC10962427
